Paper: PMC11172212
Source: Rummagene, which extracts columns of genes from supplementary tables. Genes are given as human symbols even where the study used another organism, and not in the table's order.

Column: cells-13-00956.nxml-Table_3-Gene
Genes (8): MMP1, MMP9, ADAM12, ADAM9, MMP28, ADAM15, ADAMTS1, ADAM28
